Paper: PMC7755667 (part 1 of 2)
Source: Rummagene, which extracts columns of genes from supplementary tables. Genes are given as human symbols even where the study used another organism, and not in the table's order.

Column: mr-31-27-s001.xlsx-Table_S2-HALLMARK_TNFA_SIGNALING_VIA_NFKB
Genes (199): ABCA1 ACKR3 AREG ATF3 ATP2B1 B4GALT1 B4GALT5 BCL2A1 BCL3 BCL6 BHLHE40 BIRC2 BIRC3 BMP2 BTG1 BTG2 BTG3 CCL2 CCL20 CCL4 CCL5 CCN1 CCND1 CCNL1 CCRL2 CD44 CD69 CD80 CD83 CDKN1A CEBPB CEBPD CFLAR CLCF1 CSF1 CSF2 CXCL1 CXCL10 CXCL11 CXCL2 CXCL3 CXCL6 DENND5A DNAJB4 DRAM1 DUSP1 DUSP2 DUSP4 DUSP5 EDN1 EFNA1 EGR1 EGR2 EGR3 EHD1 EIF1 ETS2 F2RL1 F3 FJX1 FOS FOSB FOSL1 FOSL2 FUT4 G0S2 GADD45A GADD45B GCH1 GEM GFPT2 GPR183 HBEGF HES1 ICAM1 ICOSLG ID2 IER2 IER3 IER5 IFIH1 IFIT2 IFNGR2 IL12B IL15RA IL18 IL1A IL1B IL23A IL6 IL6ST IL7R INHBA IRF1 IRS2 JAG1 JUN JUNB KDM6B KLF10 KLF2 KLF4 KLF6 KLF9 KYNU LAMB3 LDLR LIF LITAF MAFF MAP2K3 MAP3K8 MARCKS MCL1 MSC MXD1 MYC NAMPT NFAT5 NFE2L2 NFIL3 NFKB1 NFKB2 NFKBIA NFKBIE NINJ1 NR4A1 NR4A2 NR4A3 OLR1 PANX1 PDE4B PDLIM5 PFKFB3 PHLDA1 PHLDA2 PLAU PLAUR PLEK PLK2 PLPP3 PMEPA1 PNRC1 PPP1R15A PTGER4 PTGS2 PTPRE PTX3 RCAN1 REL RELA RELB RHOB RIGI RIPK2 RNF19B SAT1 SDC4 SERPINB2 SERPINB8 SERPINE1 SGK1 SIK1 SLC16A6 SLC2A3 SLC2A6 SMAD3 SNN SOCS3 SOD2 SPHK1 SPSB1 SQSTM1 STAT5A TANK TAP1 TGIF1 TIPARP TLR2 TNC TNF TNFAIP2 TNFAIP3 TNFAIP6 TNFAIP8 TNFRSF9 TNFSF9 TNIP1 TNIP2 TRAF1 TRIB1 TRIP10 TSC22D1 TUBB2A VEGFA YRDC ZBTB10 ZC3H12A ZFP36

Column: mr-31-27-s001.xlsx-Table_S2-HALLMARK_HYPOXIA
Genes (200): ACKR3 ADM ADORA2B AK4 AKAP12 ALDOA ALDOB ALDOC AMPD3 ANGPTL4 ANKZF1 ANXA2 ATF3 ATP7A B3GALT6 B4GALNT2 BCAN BCL2 BGN BHLHE40 BNIP3L BRS3 BTG1 CA12 CASP6 CAV1 CAVIN1 CAVIN3 CCN1 CCN2 CCN5 CCNG2 CDKN1A CDKN1B CDKN1C CHST2 CHST3 CITED2 COL5A1 CP CSRP2 CXCR4 DCN DDIT3 DDIT4 DPYSL4 DTNA DUSP1 EDN2 EFNA1 EFNA3 EGFR ENO1 ENO2 ENO3 ERO1A ERRFI1 ETS1 EXT1 F3 FAM162A FBP1 FOS FOSL2 FOXO3 GAA GALK1 GAPDH GAPDHS GBE1 GCK GCNT2 GLRX GPC1 GPC3 GPC4 GPI GRHPR GYS1 HACL2 HAS1 HDLBP HEXA HK1 HK2 HMOX1 HOXB9 HS3ST1 HSPA5 IDS IER3 IGFBP1 IGFBP3 IL6 INHA IRS2 ISG20 JMJD6 JUN KDELR3 KDM3A KIF5A KLF6 KLF7 KLHL24 LALBA LARGE1 LDHA LDHC LOX LXN MAFF MAP3K1 MIF MT1E MT2A MXI1 MYH9 NAGK NCAN NDRG1 NDST1 NDST2 NEDD4L NFIL3 NOCT NR3C1 P4HA1 P4HA2 PAM PCK1 PDGFB PDK1 PDK3 PFKFB3 PFKL PFKP PGAM2 PGF PGK1 PGM1 PGM2 PHKG1 PIM1 PKLR PKP1 PLAC8 PLAUR PLIN2 PNRC1 PPARGC1A PPFIA4 PPP1R15A PPP1R3C PRDX5 PRKCA PYGM RBPJ RORA RRAGD S100A4 SAP30 SCARB1 SDC2 SDC3 SDC4 SELENBP1 SERPINE1 SIAH2 SLC25A1 SLC2A1 SLC2A3 SLC2A5 SLC37A4 SLC6A6 SRPX STBD1 STC1 STC2 SULT2B1 TES TGFB3 TGFBI TGM2 TIPARP TKTL1 TMEM45A TNFAIP3 TPBG TPD52 TPI1 TPST2 UGP2 VEGFA VHL VLDLR WSB1 XPNPEP1 ZFP36 ZNF292

Column: mr-31-27-s001.xlsx-Table_S2-HALLMARK_CHOLESTEROL_HOMEOSTASIS
Genes (74): ABCA2 ACAT2 ACSS2 ACTG1 ADH4 ALCAM ALDOC ANTXR2 ANXA13 ANXA5 ATF3 ATF5 ATXN2 AVPR1A CBS CD9 CHKA CLU CPEB2 CTNNB1 CXCL16 CYP51A1 DHCR7 EBP ECH1 ERRFI1 ETHE1 FABP5 FADS2 FASN FBXO6 FDFT1 FDPS GLDC GNAI1 GPX8 GSTM2 GUSB HMGCR HMGCS1 HSD17B7 IDI1 JAG1 LDLR LGALS3 LGMN LPL LSS MAL2 MVD MVK NFIL3 NIBAN1 NSDHL PCYT2 PDK3 PLAUR PLSCR1 PMVK PNRC1 PPARG S100A11 SC5D SCD SEMA3B SQLE SREBF2 STARD4 STX5 TM7SF2 TMEM97 TNFRSF12A TP53INP1 TRIB3

Column: mr-31-27-s001.xlsx-Table_S2-HALLMARK_MITOTIC_SPINDLE
Genes (198): ABI1 ABL1 ABR ACTN4 AKAP13 ALMS1 ALS2 ANLN APC ARAP3 ARF6 ARFGEF1 ARFIP2 ARHGAP10 ARHGAP27 ARHGAP29 ARHGAP4 ARHGAP5 ARHGDIA ARHGEF11 ARHGEF12 ARHGEF2 ARHGEF3 ARHGEF7 ARL8A ATG4B AURKA BCAR1 BCL2L11 BCR BIN1 BIRC5 BRCA2 BUB1 CAPZB CCDC88A CCNB2 CD2AP CDC27 CDC42 CDC42BPA CDC42EP1 CDC42EP2 CDC42EP4 CDK1 CDK5RAP2 CENPE CENPF CEP131 CEP192 CEP250 CEP57 CEP72 CKAP5 CLASP1 CLIP1 CLIP2 CNTRL CNTROB CPAP CSNK1D CTTN CYTH2 DLG1 DLGAP5 DOCK2 DOCK4 DST DYNC1H1 DYNLL2 ECT2 EPB41 EPB41L2 ESPL1 EZR FARP1 FBXO5 FGD4 FGD6 FLNA FLNB FSCN1 GEMIN4 GSN HDAC6 HOOK3 INCENP ITSN1 KATNA1 KATNB1 KIF11 KIF15 KIF1B KIF20B KIF22 KIF2C KIF3B KIF3C KIF4A KIF5B KIFAP3 KLC1 KNTC1 KPTN LATS1 LLGL1 LMNB1 LRPPRC MAP1S MAP3K11 MAPRE1 MARCKS MARK4 MID1 MID1IP1 MYH10 MYH9 MYO1E MYO9B NCK1 NCK2 NDC80 NEDD9 NEK2 NET1 NF1 NIN NOTCH2 NUMA1 NUSAP1 OPHN1 PAFAH1B1 PALLD PCGF5 PCM1 PCNT PDLIM5 PIF1 PKD2 PLEKHG2 PLK1 PPP4R2 PRC1 PREX1 PXN RAB3GAP1 RABGAP1 RACGAP1 RALBP1 RANBP9 RAPGEF5 RAPGEF6 RASA1 RASA2 RASAL2 RFC1 RHOF RHOT2 RICTOR ROCK1 SAC3D1 SASS6 SEPTIN9 SHROOM1 SHROOM2 SMC1A SMC3 SMC4 SORBS2 SOS1 SPTAN1 SPTBN1 SSH2 STAU1 STK38L SUN2 SYNPO TAOK2 TBCD TIAM1 TLK1 TOP2A TPX2 TRIO TSC1 TTK TUBA4A TUBD1 TUBGCP2 TUBGCP3 TUBGCP5 TUBGCP6 UXT VCL WASF1 WASF2 WASL YWHAE

Column: mr-31-27-s001.xlsx-Table_S2-HALLMARK_WNT_BETA_CATENIN_SIGNALING
Genes (42): ADAM17 AXIN1 AXIN2 CCND2 CSNK1E CTNNB1 CUL1 DKK1 DKK4 DLL1 DVL2 FRAT1 FZD1 FZD8 GNAI1 HDAC11 HDAC2 HDAC5 HEY1 HEY2 JAG1 JAG2 KAT2A LEF1 MAML1 MYC NCOR2 NCSTN NKD1 NOTCH1 NOTCH4 NUMB PPARD PSEN2 PTCH1 RBPJ SKP2 TCF7 TP53 WNT1 WNT5B WNT6

Column: mr-31-27-s001.xlsx-Table_S2-HALLMARK_TGF_BETA_SIGNALING
Genes (54): ACVR1 APC ARID4B BCAR3 BMP2 BMPR1A BMPR2 CDH1 CDK9 CDKN1C CTNNB1 ENG FKBP1A FNTA FURIN HDAC1 HIPK2 ID1 ID2 ID3 IFNGR2 JUNB KLF10 LEFTY2 LTBP2 MAP3K7 NCOR2 NOG PMEPA1 PPM1A PPP1CA PPP1R15A RAB31 RHOA SERPINE1 SKI SKIL SLC20A1 SMAD1 SMAD3 SMAD6 SMAD7 SMURF1 SMURF2 SPTBN1 TGFB1 TGFBR1 TGIF1 THBS1 TJP1 TRIM33 UBE2D3 WWTR1 XIAP

Column: mr-31-27-s001.xlsx-Table_S2-HALLMARK_IL6_JAK_STAT3_SIGNALING
Genes (86): A2M ACVR1B ACVRL1 BAK1 CBL CCL7 CCR1 CD14 CD36 CD38 CD44 CD9 CNTFR CRLF2 CSF1 CSF2 CSF2RA CSF2RB CSF3R CXCL1 CXCL10 CXCL11 CXCL13 CXCL3 CXCL9 DNTT EBI3 FAS GRB2 HAX1 HMOX1 IFNAR1 IFNGR1 IFNGR2 IL10RB IL12RB1 IL13RA1 IL15RA IL17RA IL17RB IL18R1 IL1B IL1R1 IL1R2 IL2RA IL2RG IL3RA IL4R IL6 IL6ST IL7 IL9R INHBE IRF1 IRF9 ITGA4 ITGB3 JUN LEPR LTB MAP3K8 MYD88 OSMR PDGFC PF4 PIK3R5 PIM1 PLA2G2A PTPN1 PTPN11 PTPN2 REG1A SOCS1 SOCS3 STAM2 STAT1 STAT2 STAT3 TGFB1 TLR2 TNF TNFRSF12A TNFRSF1A TNFRSF1B TNFRSF21 TYK2

Column: mr-31-27-s001.xlsx-Table_S2-HALLMARK_DNA_REPAIR
Genes (149): AAAS ADA ADCY6 ADRM1 AGO4 AK1 AK3 ALYREF APRT ARL6IP1 BCAM BCAP31 BOLA2 BRF2 CANT1 CCNO CDA CETN2 CLP1 CMPK2 COX17 CSTF3 DAD1 DCTN4 DDB1 DDB2 DGCR8 DGUOK DUT EDF1 EIF1B ELL ELOA ERCC1 ERCC2 ERCC3 ERCC4 ERCC5 ERCC8 FEN1 GMPR2 GPX4 GSDME GTF2A2 GTF2B GTF2F1 GTF2H1 GTF2H3 GTF2H5 GTF3C5 GUK1 HCLS1 HPRT1 IMPDH2 ITPA LIG1 MPC2 MPG MRPL40 NCBP2 NELFB NELFCD NELFE NFX1 NME1 NME3 NME4 NPR2 NT5C NT5C3A NUDT21 NUDT9 PCNA PDE4B PNP POLA1 POLA2 POLB POLD1 POLD3 POLD4 POLE4 POLH POLL POLR1C POLR1D POLR1H POLR2A POLR2C POLR2D POLR2E POLR2F POLR2G POLR2H POLR2I POLR2J POLR2K POLR3C POLR3GL POM121 PRIM1 RAD51 RAD52 RAE1 RALA RBX1 REV3L RFC2 RFC3 RFC4 RFC5 RNMT RPA2 RPA3 RRM2B SAC3D1 SDCBP SEC61A1 SF3A3 SMAD5 SNAPC4 SNAPC5 SRSF6 SSRP1 STX3 SUPT4H1 SUPT5H SURF1 TAF10 TAF12 TAF13 TAF1C TAF6 TAF9 TARBP2 TK2 TMED2 TP53 TSG101 TYMS UMPS UPF3B USP11 VPS28 VPS37B VPS37D XPC ZNF707 ZWINT

Column: mr-31-27-s001.xlsx-Table_S2-HALLMARK_G2M_CHECKPOINT
Genes (197): ABL1 AMD1 ARID4A ATF5 ATRX AURKA AURKB BARD1 BCL3 BIRC5 BRCA2 BUB1 BUB3 CASP8AP2 CBX1 CCNA2 CCNB2 CCND1 CCNF CCNT1 CDC20 CDC25A CDC25B CDC27 CDC45 CDC6 CDC7 CDK1 CDK4 CDKN1B CDKN2C CDKN3 CENPA CENPE CENPF CHAF1A CHEK1 CHMP1A CKS1B CKS2 CTCF CUL1 CUL3 CUL4A CUL5 DBF4 DDX39A DKC1 DMD DR1 DTYMK E2F1 E2F2 E2F3 E2F4 EFNA5 EGF ESPL1 EWSR1 EXO1 EZH2 FANCC FBXO5 FOXN3 G3BP1 GINS2 GSPT1 H2AX H2AZ1 H2AZ2 H2BC12 HIF1A HIRA HMGA1 HMGB3 HMGN2 HMMR HNRNPD HNRNPU HOXC10 HSPA8 HUS1 ILF3 INCENP JPT1 KATNA1 KIF11 KIF15 KIF20B KIF22 KIF2C KIF4A KIF5B KMT5A KNL1 KPNA2 KPNB1 LBR LIG3 LMNB1 MAD2L1 MAP3K20 MAPK14 MARCKS MCM2 MCM3 MCM5 MCM6 MEIS1 MEIS2 MKI67 MNAT1 MT2A MTF2 MYBL2 MYC NASP NDC80 NEK2 NOLC1 NOTCH2 NSD2 NUCLEOLIN NUMA1 NUP50 NUP98 NUSAP1 ODC1 ODF2 ORC5 ORC6 PAFAH1B1 PBK PDS5B PLK1 PLK4 PML POLA2 POLE POLQ PRC1 PRIM2 PRMT5 PRP4K PTTG1 PURA RACGAP1 RAD21 RAD23B RAD54L RASAL2 RBL1 RBM14 RPA2 RPS6KA5 SAP30 SFPQ SLC12A2 SLC38A1 SLC7A1 SLC7A5 SMAD3 SMARCC1 SMC1A SMC2 SMC4 SNRPD1 SQLE SRSF1 SRSF10 SRSF2 STAG1 STIL STMN1 SUV39H1 SYNCRIP TACC3 TENT4A TFDP1 TGFB1 TLE3 TMPO TNPO2 TOP1 TOP2A TPX2 TRA2B TRAIP TROAP TTK UBE2C UBE2S UCK2 UPF1 WRN XPO1 YTHDC1

Column: mr-31-27-s001.xlsx-Table_S2-HALLMARK_APOPTOSIS
Genes (161): ADD1 AIFM3 ANKH ANXA1 APP ATF3 AVPR1A BAX BCAP31 BCL10 BCL2L1 BCL2L10 BCL2L11 BCL2L2 BGN BID BIK BIRC3 BMF BMP2 BNIP3L BRCA1 BTG2 BTG3 CASP1 CASP2 CASP3 CASP4 CASP6 CASP7 CASP8 CASP9 CAV1 CCNA1 CCND1 CCND2 CD14 CD2 CD38 CD44 CD69 CDC25B CDK2 CDKN1A CDKN1B CFLAR CLU CREBBP CTH CTNNB1 CYLD DAP DAP3 DCN DDIT3 DFFA DIABLO DNAJA1 DNAJC3 DNM1L DPYD EBP EGR3 EMP1 ENO2 ERBB2 ERBB3 EREG ETF1 F2 F2R FAS FASLG FDXR FEZ1 GADD45A GADD45B GCH1 GNA15 GPX1 GPX3 GPX4 GSN GSR GSTM1 GUCY2D H1-0 HGF HMGB2 HMOX1 HSPB1 IER3 IFITM3 IFNB1 IFNGR1 IGF2R IGFBP6 IL18 IL1A IL1B IL6 IRF1 ISG20 JUN KRT18 LEF1 LGALS3 LMNA LUM MADD MCL1 MGMT MMP2 NEDD9 NEFH PAK1 PDCD4 PDGFRB PEA15 PLAT PLCB2 PLPPR4 PMAIP1 PPP2R5B PPP3R1 PPT1 PRF1 PSEN1 PSEN2 PTK2 RARA RELA RETSAT RHOB RHOT2 RNASEL ROCK1 SAT1 SATB1 SC5D SLC20A1 SMAD7 SOD1 SOD2 SPTAN1 SQSTM1 TAP1 TGFB2 TGFBR3 TIMP1 TIMP2 TIMP3 TNF TNFRSF12A TNFSF10 TOP2A TSPO TXNIP VDAC2 WEE1 XIAP

Column: mr-31-27-s001.xlsx-Table_S2-HALLMARK_NOTCH_SIGNALING
Genes (32): APH1A ARRB1 CCND1 CUL1 DLL1 DTX1 DTX2 DTX4 FBXW11 FZD1 FZD5 FZD7 HES1 HEYL JAG1 KAT2A LFNG MAML2 NOTCH1 NOTCH2 NOTCH3 PPARD PRKCA PSEN2 PSENEN RBX1 SAP30 SKP1 ST3GAL6 TCF7L2 WNT2 WNT5A

Column: mr-31-27-s001.xlsx-Table_S2-HALLMARK_ADIPOGENESIS
Genes (200): ABCA1 ABCB8 ACAA2 ACADL ACADM ACADS ACLY ACO2 ACOX1 ADCY6 ADIG ADIPOQ ADIPOR2 AGPAT3 AIFM1 AK2 ALDH2 ALDOA ANGPT1 ANGPTL4 APLP2 APOE ARAF ARL4A ATL2 ATP1B3 ATP5PO BAZ2A BCKDHA BCL2L13 BCL6 C3 CAT CAVIN1 CAVIN2 CCNG2 CD151 CD302 CD36 CDKN2C CHCHD10 CHUK CIDEA CMBL CMPK1 COL15A1 COL4A1 COQ3 COQ5 COQ9 COX6A1 COX7B COX8A CPT2 CRAT CS CYC1 CYP4B1 DBT DDT DECR1 DGAT1 DHCR7 DHRS7 DHRS7B DLAT DLD DNAJB9 DNAJC15 DRAM2 ECH1 ECHS1 ELMOD3 ELOVL6 ENPP2 EPHX2 ESRRA ESYT1 ETFB FABP4 FAH FZD4 G3BP2 GADD45A GBE1 GHITM GPAM GPAT4 GPD2 GPHN GPX3 GPX4 GRPEL1 HADH HIBCH HSPB8 IDH1 IDH3A IDH3G IFNGR1 IMMT ITGA7 ITIH5 ITSN1 JAGN1 LAMA4 LEP LIFR LIPE LPCAT3 LPL LTC4S MAP4K3 MCCC1 MDH2 ME1 MGLL MGST3 MIGA2 MRAP MRPL15 MTARC2 MTCH2 MYLK NABP1 NDUFA5 NDUFAB1 NDUFB7 NDUFS3 NKIRAS1 NMT1 OMD ORM1 PDCD4 PEMT PEX14 PFKFB3 PFKL PGM1 PHLDB1 PHYH PIM3 PLIN2 POR PPARG PPM1B PPP1R15B PRDX3 PREB PTCD3 PTGER3 QDPR RAB34 REEP5 REEP6 RETN RETSAT RIOK3 RMDN3 RNF11 RREB1 RTN3 SAMM50 SCARB1 SCP2 SDHB SDHC SLC19A1 SLC1A5 SLC25A1 SLC25A10 SLC27A1 SLC5A6 SLC66A3 SNCG SOD1 SORBS1 SOWAHC SPARCL1 SQOR SSPN STAT5A STOM SUCLG1 SULT1A1 TALDO1 TANK TKT TOB1 TST UBC UBQLN1 UCK1 UCP2 UQCR10 UQCR11 UQCRC1 UQCRQ VEGFB YWHAG

Column: mr-31-27-s001.xlsx-Table_S2-HALLMARK_ESTROGEN_RESPONSE_EARLY
Genes (200): ABAT ABCA3 ABHD2 ABLIM1 ADCY1 ADCY9 ADD3 AFF1 AKAP1 ALDH3B1 AMFR ANXA9 AQP3 AR AREG ARL3 ASB13 B4GALT1 BAG1 BCL11B BCL2 BHLHE40 BLVRB CA12 CALB2 CALCR CANT1 CBFA2T3 CCN5 CCND1 CD44 CELSR1 CELSR2 CHPT1 CISH CLDN7 CLIC3 CXCL12 CYP26B1 DEPTOR DHCR7 DHRS2 DHRS3 DLC1 DYNLT3 EEIG1 EGR3 ELF1 ELF3 ELOVL2 ELOVL5 ENDOD1 ESRP2 FARP1 FASN FCMR FDFT1 FHL2 FKBP4 FKBP5 FLNB FOS FOXC1 FRK GAB2 GFRA1 GJA1 GLA GREB1 HES1 HR HSPB8 IGF1R IGFBP4 IL17RB IL6ST INHBB INPP5F ISG20L2 ITPK1 JAK2 KAZN KCNK15 KCNK5 KDM4B KLF10 KLF4 KLK10 KRT13 KRT15 KRT18 KRT19 KRT8 LAD1 LRIG1 MAPT MAST4 MED13L MED24 MICB MINDY1 MLPH MPPED2 MREG MSMB MUC1 MYB MYBBP1A MYBL1 MYC MYOF NADSYN1 NAV2 NBL1 NCOR2 NHERF1 NPY1R NRIP1 NXT1 OLFM1 OLFML3 OPN3 OVOL2 P2RY2 PAPSS2 PDLIM3 PDZK1 PEX11A PGR PLAAT3 PMAIP1 PODXL PPIF PRSS23 PTGES RAB17 RAB31 RAPGEFL1 RARA RASGRP1 RBBP8 REEP1 RET RETREG1 RHOBTB3 RHOD RPS6KA2 RRP12 SCARB1 SCNN1A SEC14L2 SEMA3B SFN SH3BP5 SIAH2 SLC16A1 SLC19A2 SLC1A1 SLC1A4 SLC22A5 SLC24A3 SLC26A2 SLC27A2 SLC2A1 SLC37A1 SLC39A6 SLC7A2 SLC7A5 SNX24 SOX3 STC2 SULT2B1 SVIL SYBU SYNGR1 SYT12 TBC1D30 TFAP2C TFF1 TFF3 TGIF2 TGM2 THSD4 TIAM1 TIPARP TJP3 TMEM164 TMPRSS3 TOB1 TPBG TPD52L1 TSKU TTC39A TUBB2B UGCG UNC119 WFS1 WWC1 XBP1 ZNF185

Column: mr-31-27-s001.xlsx-Table_S2-HALLMARK_ESTROGEN_RESPONSE_LATE
Genes (200): ABCA3 ABHD2 ACOX2 ADD3 AFF1 AGR2 ALDH3A2 ALDH3B1 AMFR ANXA9 AREG ARL3 ASCL1 ASS1 ATP2B4 BAG1 BATF BCL2 BLVRB BTG3 CA12 CA2 CACNA2D2 CALCR CAV1 CCN5 CCNA1 CCND1 CD44 CD9 CDC20 CDC6 CDH1 CELSR2 CHPT1 CHST8 CISH CKB CLIC3 COX6C CPE CXCL12 CXCL14 CYP26B1 CYP4F11 DCXR DHCR7 DHRS2 DLG5 DNAJC1 DNAJC12 DUSP2 DYNLT3 EEIG1 EGR3 ELOVL5 EMP2 ETFB FABP5 FARP1 FDFT1 FGFR3 FKBP4 FKBP5 FLNB FOS FOXC1 FRK GAL GALE GFUS GINS2 GJB3 GLA GPER1 HMGCS2 HOMER2 HPRT1 HR HSPA4L HSPB8 ID2 IDH2 IGFBP4 IGSF1 IL17RB IL6ST IMPA2 ISG20 ITPK1 JAK1 JAK2 KCNK5 KIF20A KLF4 KLK10 KLK11 KRT13 KRT19 LAMC2 LARGE1 LLGL2 LSR LTF MAPK13 MAPT MDK MEST METTL3 MICB MOCS2 MYB MYOF NAB2 NBL1 NCOR2 NHERF1 NMU NPY1R NRIP1 NXT1 OLFM1 OPN3 OVOL2 PAPSS2 PCP4 PDCD4 PDLIM3 PDZK1 PERP PGR PKP3 PLAAT3 PLAC1 PLK4 PLXNB1 PPIF PRKAR2B PRLR PRSS23 PTGER3 PTGES PTPN6 RAB31 RABEP1 RAPGEFL1 RBBP8 RET RNASEH2A RPS6KA2 S100A9 SCARB1 SCNN1A SCUBE2 SEMA3B SERPINA1 SERPINA3 SERPINA5 SFN SGK1 SIAH2 SLC16A1 SLC1A4 SLC22A5 SLC24A3 SLC26A2 SLC27A2 SLC29A1 SLC2A8 SLC7A5 SNX10 SORD SOX3 ST14 ST6GALNAC2 STIL SULT2B1 TFAP2C TFF1 TFF3 TFPI2 TH TIAM1 TJP3 TMPRSS3 TNNC1 TOB1 TOP2A TPBG TPD52L1 TPSAB1 TRIM29 TSPAN13 TST UGDH UNC13B WFS1 XBP1 XRCC3 ZFP36

Column: mr-31-27-s001.xlsx-Table_S2-HALLMARK_ANDROGEN_RESPONSE
Genes (99): ABCC4 ABHD2 ACSL3 ACTN1 ADAMTS1 ADRM1 AKAP12 AKT1 ALDH1A3 ANKH APPBP2 ARID5B AZGP1 B2M B4GALT1 BMPR1B CAMKK2 CCND1 CCND3 CDC14B CDK6 CENPN DBI DHCR24 DNAJB9 ELK4 ELL2 ELOVL5 FADS1 FKBP5 GNAI3 GPD1L GSR GUCY1A1 H1-0 HERC3 HMGCR HMGCS1 HOMER2 HPGD HSD17B14 IDI1 INPP4B INSIG1 IQGAP2 ITGAV KLK2 KLK3 KRT19 KRT8 LIFR LMAN1 MAF MAK MAP7 MERTK MYL12A NCOA4 NDRG1 NGLY1 NKX3-1 PA2G4 PDLIM5 PGM3 PIAS1 PLPP1 PMEPA1 PTK2B RAB4A RPS6KA3 RRP12 SAT1 SCD SEC24D SELENOP SGK1 SLC26A2 SLC38A2 SMS SORD SPCS3 SPDEF SRF SRP19 STEAP4 STK39 TMEM50A TMPRSS2 TNFAIP8 TPD52 TSC22D1 UAP1 UBE2I UBE2J1 VAPA XRCC5 XRCC6 ZBTB10 ZMIZ1

Column: mr-31-27-s001.xlsx-Table_S2-HALLMARK_MYOGENESIS
Genes (200): ABLIM1 ACHE ACSL1 ACTA1 ACTC1 ACTN2 ACTN3 ADAM12 ADCY9 AEBP1 AGL AGRN AK1 AKT2 ANKRD2 APLNR APOD APP ATP2A1 ATP6AP1 BAG1 BDKRB2 BHLHE40 BIN1 CACNA1H CACNG1 CAMK2B CASQ1 CASQ2 CAV3 CD36 CDH13 CDKN1A CFD CHRNA1 CHRNB1 CHRNG CKB CKM CKMT2 CLU CNN3 COL15A1 COL1A1 COL3A1 COL4A2 COL6A2 COL6A3 COX6A2 COX7A1 CRAT CRYAB CSRP3 CTF1 DAPK2 DENND2B DES DMD DMPK DTNA EFS EIF4A2 ENO3 EPHB3 ERBB3 FABP3 FDPS FGF2 FHL1 FKBP1B FLII FOXO4 FST FXYD1 GAA GABARAPL2 GADD45B GJA5 GNAO1 GPX3 GSN HBEGF HDAC5 HRC HSPB2 HSPB8 IFRD1 IGF1 IGFBP3 IGFBP7 ITGA7 ITGB1 ITGB4 ITGB5 KCNH1 KCNH2 KIFC3 KLF5 LAMA2 LARGE1 LDB3 LPIN1 LSP1 MAPK12 MAPRE3 MB MEF2A MEF2C MEF2D MRAS MYBPC3 MYBPH MYF6 MYH1 MYH11 MYH2 MYH3 MYH4 MYH7 MYH8 MYH9 MYL1 MYL11 MYL2 MYL3 MYL4 MYL6B MYL7 MYLK MYO1C MYOG MYOM1 MYOM2 MYOZ1 NAV2 NCAM1 NOS1 NOTCH1 NQO1 OCEL1 PC PDE4DIP PDLIM7 PFKM PGAM2 PICK1 PKIA PLXNB2 PPFIA4 PPP1R3C PRNP PSEN2 PTGIS PTP4A3 PVALB PYGM RB1 REEP1 RIT1 RYR1 SCD SCHIP1 SGCA SGCD SGCG SH2B1 SH3BGR SIRT2 SLC6A8 SLN SMTN SOD3 SORBS1 SORBS3 SPARC SPDEF SPEG SPHK1 SPTAN1 SSPN STC2 SVIL SYNGR2 TAGLN TCAP TEAD4 TGFB1 TNNC1 TNNC2 TNNI1 TNNI2 TNNT1 TNNT2 TNNT3 TPD52L1 TPM2 TPM3 TSC2 VIPR1 WWTR1

Column: mr-31-27-s001.xlsx-Table_S2-HALLMARK_PROTEIN_SECRETION
Genes (96): ABCA1 ADAM10 ANP32E AP1G1 AP2B1 AP2M1 AP2S1 AP3B1 AP3S1 ARCN1 ARF1 ARFGAP3 ARFGEF1 ARFGEF2 ARFIP1 ATP1A1 ATP6V1B1 ATP6V1H ATP7A BET1 BNIP3 CAV2 CD63 CLCN3 CLN5 CLTA CLTC COG2 COPB1 COPB2 COPE CTSC DNM1L DOP1A DST EGFR ERGIC3 GALC GBF1 GLA GNAS GOLGA4 GOSR2 ICA1 IGF2R KIF1B KRT18 LAMP2 LMAN1 M6PR MAPK1 MON2 NAPA NAPG OCRL PAM PPT1 RAB14 RAB22A RAB2A RAB5A RAB9A RER1 RPS6KA3 SCAMP1 SCAMP3 SCRN1 SEC22B SEC24D SEC31A SGMS1 SH3GL2 SNAP23 SNX2 SOD1 SSPN STAM STX12 STX16 STX7 TMED10 TMED2 TMX1 TOM1L1 TPD52 TSG101 TSPAN8 USO1 VAMP3 VAMP4 VAMP7 VPS45 VPS4B YIPF6 YKT6 ZW10

Column: mr-31-27-s001.xlsx-Table_S2-HALLMARK_INTERFERON_ALPHA_RESPONSE
Genes (96): ADAR B2M BATF2 BST2 C1S CASP1 CASP8 CCRL2 CD47 CD74 CMPK2 CMTR1 CNP CSF1 CXCL10 CXCL11 DDX60 DHX58 EIF2AK2 ELF1 EPSTI1 GBP2 GBP4 GMPR HELZ2 HERC6 HLA-C IFI27 IFI30 IFI35 IFI44 IFI44L IFIH1 IFIT2 IFIT3 IFITM1 IFITM2 IFITM3 IL15 IL4R IL7 IRF1 IRF2 IRF7 IRF9 ISG15 ISG20 LAMP3 LAP3 LGALS3BP LPAR6 LY6E MOV10 MVB12A MX1 NCOA7 NMI NUB1 OASL OGFR PARP12 PARP14 PARP9 PLSCR1 PNPT1 PROCR PSMA3 PSMB8 PSMB9 PSME1 PSME2 RIPK2 RNF31 RSAD2 RTP4 SAMD9 SAMD9L SELL SLC25A28 SP110 STAT2 TAP1 TDRD7 TENT5A TMEM140 TRAFD1 TRIM14 TRIM21 TRIM25 TRIM26 TRIM5 TXNIP UBA7 UBE2L6 USP18 WARS1

Column: mr-31-27-s001.xlsx-Table_S2-HALLMARK_INTERFERON_GAMMA_RESPONSE
Genes (199): ADAR APOL6 ARID5B ARL4A AUTS2 B2M BANK1 BATF2 BPGM BST2 BTG1 C1R C1S CASP1 CASP3 CASP4 CASP7 CASP8 CCL2 CCL5 CCL7 CD274 CD38 CD40 CD69 CD74 CD86 CDKN1A CFB CFH CIITA CMKLR1 CMPK2 CMTR1 CSF2RB CXCL10 CXCL11 CXCL9 DDX60 DHX58 EIF2AK2 EIF4E3 EPSTI1 FAS FCGR1A FGL2 FPR1 GBP4 GBP6 GCH1 GPR18 GZMA HELZ2 HERC6 HIF1A HLA-A HLA-B HLA-DMA HLA-DQA1 HLA-DRB1 HLA-G ICAM1 IDO1 IFI27 IFI30 IFI35 IFI44 IFI44L IFIH1 IFIT1 IFIT2 IFIT3 IFITM2 IFITM3 IFNAR2 IL10RA IL15 IL15RA IL18BP IL2RB IL4R IL6 IL7 IRF1 IRF2 IRF4 IRF5 IRF7 IRF8 IRF9 ISG15 ISG20 ISOC1 ITGB7 JAK2 KLRK1 LAP3 LATS2 LCP2 LGALS3BP LY6E LYSMD2 MARCHF1 MT2A MTHFD2 MVP MX1 MX2 MYD88 NAMPT NCOA3 NFKB1 NFKBIA NLRC5 NMI NOD1 NUP93 OAS2 OAS3 OASL OGFR P2RY14 PARP12 PARP14 PDE4B PELI1 PFKP PIM1 PLA2G4A PLSCR1 PML PNP PNPT1 PSMA2 PSMA3 PSMB10 PSMB2 PSMB8 PSMB9 PSME1 PSME2 PTGS2 PTPN1 PTPN2 PTPN6 RAPGEF6 RBCK1 RIGI RIPK1 RIPK2 RNF31 RSAD2 RTP4 SAMD9L SAMHD1 SECTM1 SELP SERPING1 SLAMF7 SLC25A28 SOCS1 SOCS3 SOD2 SP110 SPPL2A SRI SSPN ST3GAL5 ST8SIA4 STAT1 STAT2 STAT3 STAT4 TAP1 TAPBP TDRD7 TMT1B TNFAIP2 TNFAIP3 TNFAIP6 TNFSF10 TOR1B TRAFD1 TRIM14 TRIM21 TRIM25 TRIM26 TXNIP UBE2L6 UPP1 USP18 VAMP5 VAMP8 VCAM1 WARS1 XAF1 XCL1 ZBP1 ZNFX1

Column: mr-31-27-s001.xlsx-Table_S2-HALLMARK_APICAL_JUNCTION
Genes (200): ACTA1 ACTB ACTC1 ACTG1 ACTG2 ACTN1 ACTN2 ACTN3 ACTN4 ADAM15 ADAM23 ADAM9 ADAMTS5 ADRA1B AKT2 AKT3 ALOX15B AMH AMIGO1 AMIGO2 ARHGEF6 ARPC2 ATP1A3 B4GALT1 BAIAP2 BMP1 CADM2 CADM3 CALB2 CAP1 CD209 CD274 CD276 CD34 CD86 CD99 CDH1 CDH11 CDH15 CDH3 CDH4 CDH6 CDH8 CDK8 CDSN CERCAM CLDN11 CLDN14 CLDN15 CLDN18 CLDN19 CLDN4 CLDN5 CLDN6 CLDN7 CLDN8 CLDN9 CNN2 CNTN1 COL16A1 COL17A1 COL9A1 CRAT CRB3 CTNNA1 CTNND1 CX3CL1 DHX16 DLG1 DMP1 DSC1 DSC3 EGFR EPB41L2 EVL EXOC4 FBN1 FLNC FSCN1 FYB1 GAMT GNAI1 GNAI2 GRB7 GTF2F1 HADH HRAS ICAM1 ICAM2 ICAM4 ICAM5 IKBKG INPPL1 INSIG1 IRS1 ITGA10 ITGA2 ITGA3 ITGA9 ITGB1 ITGB4 JAM3 JUP KCNH2 KRT31 LAMA3 LAMB3 LAMC2 LAYN LDLRAP1 LIMA1 MADCAM1 MAP3K20 MAP4K2 MAPK11 MAPK13 MAPK14 MDK MMP2 MMP9 MPZL1 MPZL2 MSN MVD MYH10 MYH9 MYL12B MYL9 NECTIN1 NECTIN2 NECTIN3 NECTIN4 NEGR1 NEXN NF1 NF2 NFASC NHERF4 NLGN2 NLGN3 NRAP NRTN NRXN2 PALS1 PARD6G PARVA PBX2 PCDH1 PECAM1 PFN1 PIK3CB PIK3R3 PKD1 PLCG1 PPP2R2C PTEN PTK2 PTPRC RAC2 RASA1 RHOF RRAS RSU1 SDC3 SGCE SHC1 SHROOM2 SIRPA SKAP2 SLC30A3 SLIT2 SORBS3 SPEG SRC STX4 SYK SYMPK TAOK2 TGFBI THBS3 THY1 TIAL1 TJP1 TMEM8B TNFRSF11B TRAF1 TRO TSC1 TSPAN4 TUBG1 VASP VAV2 VCAM1 VCAN VCL VWF WASL WNK4 YWHAH ZYX

Column: mr-31-27-s001.xlsx-Table_S2-HALLMARK_APICAL_SURFACE
Genes (44): ADAM10 ADIPOR2 AFAP1L2 AKAP7 APP ATP6V0A4 ATP8B1 B4GALT1 BRCA1 CD160 CROCC CRYBG1 CX3CL1 DCBLD2 EFNA5 EPHB4 FLOT2 GAS1 GATA3 GHRL GSTM3 HSPB1 IL2RB IL2RG LYN LYPD3 MAL MDGA1 NCOA6 NTNG1 PCSK9 PKHD1 PLAUR RHCG RTN4RL1 SCUBE1 SHROOM2 SLC22A12 SLC2A4 SLC34A3 SRPX SULF2 THY1 TMEM8B

Column: mr-31-27-s001.xlsx-Table_S2-HALLMARK_HEDGEHOG_SIGNALING
Genes (36): ACHE ADGRG1 AMOT CDK5R1 CDK6 CELSR1 CNTFR CRMP1 DPYSL2 ETS2 GLI1 HEY1 HEY2 L1CAM LDB1 MYH9 NF1 NKX6-1 NRCAM NRP1 NRP2 OPHN1 PLG PML PTCH1 RASA1 RTN1 SCG2 SHH SLIT1 THY1 TLE1 TLE3 UNC5C VEGFA VLDLR

Column: mr-31-27-s001.xlsx-Table_S2-HALLMARK_COMPLEMENT
Genes (199): ACTN2 ADAM9 ADRA2B AKAP10 ANG ANXA5 APOA4 APOBEC3F APOBEC3G APOC1 ATOX1 BRPF3 C1QA C1QC C1R C1S C2 C3 C4BPB C9 CA2 CALM1 CALM3 CASP1 CASP10 CASP3 CASP4 CASP5 CASP7 CASP9 CBLB CCL5 CD36 CD40LG CD46 CD55 CD59 CDA CDH13 CDK5R1 CEBPB CFB CFH CLU COL4A2 CP CPM CPQ CR1 CR2 CSRP1 CTSB CTSC CTSD CTSH CTSL CTSO CTSS CTSV CXCL1 DGKG DGKH DOCK10 DOCK4 DOCK9 DPP4 DUSP5 DUSP6 DYRK2 EHD1 ERAP2 F10 F2 F3 F5 F7 F8 FCER1G FCN1 FDX1 FN1 FYN GATA3 GCA GMFB GNAI2 GNAI3 GNB2 GNB4 GNG2 GNGT2 GP1BA GP9 GPD2 GRB2 GZMA GZMB GZMK HNF4A HPCAL4 HSPA1A HSPA5 IL6 IRF1 IRF2 IRF7 ITGAM ITIH1 JAK2 KCNIP2 KCNIP3 KIF2A KLK1 KLKB1 KYNU L3MBTL4 LAMP2 LAP3 LCK LCP2 LGALS3 LGMN LIPA LRP1 LTA4H LTF LYN MAFF ME1 MMP12 MMP13 MMP14 MMP15 MMP8 MSRB1 MT3 NOTCH4 OLR1 PCLO PCSK9 PDGFB PDP1 PFN1 PHEX PIK3CA PIK3CG PIK3R5 PIM1 PLA2G4A PLA2G7 PLAT PLAUR PLEK PLG PLSCR1 PPP2CB PPP4C PRCP PRDM4 PREP PRKCD PRSS3 PRSS36 PSEN1 PSMB9 RABIF RAF1 RASGRP1 RBSN RCE1 RHOG RNF4 S100A12 S100A13 S100A9 SCG3 SERPINA1 SERPINB2 SERPINC1 SERPINE1 SERPING1 SH2B3 SPOCK2 SRC STX4 TFPI2 TIMP1 TIMP2 TMPRSS6 TNFAIP3 USP14 USP15 USP16 USP8 VCPIP1 WAS XPNPEP1 ZEB1 ZFPM2

Column: mr-31-27-s001.xlsx-Table_S2-HALLMARK_UNFOLDED_PROTEIN_RESPONSE
Genes (112): ALDH18A1 ARFGAP1 ASNS ATF3 ATF4 ATF6 ATP6V0D1 BAG3 BANF1 CALR CCL2 CEBPB CEBPG CHAC1 CKS1B CNOT4 CNOT6 CXXC1 DCP1A DCP2 DCTN1 DDIT4 DDX10 DKC1 DNAJA4 DNAJB9 DNAJC3 EDC4 EDEM1 EEF2 EIF2AK3 EIF2S1 EIF4A1 EIF4A2 EIF4A3 EIF4E EIF4EBP1 EIF4G1 ERN1 ERO1A EXOC2 EXOSC1 EXOSC10 EXOSC2 EXOSC4 EXOSC5 EXOSC9 FKBP14 FUS GEMIN4 GOSR2 H2AX HERPUD1 HSP90B1 HSPA5 HSPA9 HYOU1 IARS1 IFIT1 IGFBP1 IMP3 KDELR3 KHSRP KIF5B LSM1 LSM4 MTHFD2 MTREX NABP1 NFYA NFYB NHP2 NOLC1 NOP14 NOP56 NPM1 PAIP1 PARN PDIA5 PDIA6 POP4 PREB PSAT1 RPS14 RRP9 SDAD1 SEC11A SEC31A SERP1 SHC1 SKIC3 SLC1A4 SLC30A5 SLC7A5 SPCS1 SPCS3 SRPRA SRPRB SSR1 STC2 TARS1 TATDN2 TSPYL2 TUBB2A VEGFA WFS1 WIPI1 XBP1 XPOT YIF1A YWHAZ ZBTB17

Column: mr-31-27-s001.xlsx-Table_S2-HALLMARK_PI3K_AKT_MTOR_SIGNALING
Genes (105): ACACA ACTR2 ACTR3 ADCY2 AKT1 AKT1S1 AP2M1 ARF1 ARHGDIA ARPC3 ATF1 CAB39 CAB39L CALR CAMK4 CDK1 CDK2 CDK4 CDKN1A CDKN1B CFL1 CLTC CSNK2B CXCR4 DAPP1 DDIT3 DUSP3 E2F1 ECSIT EGFR EIF4E FASLG FGF17 FGF22 FGF6 GNA14 GNGT1 GRB2 GRK2 GSK3B HRAS HSP90B1 IL2RG IL4 IRAK4 ITPR2 LCK MAP2K3 MAP2K6 MAP3K7 MAPK1 MAPK10 MAPK8 MAPK9 MAPKAP1 MKNK1 MKNK2 MYD88 NCK1 NFKBIB NGF NOD1 PAK4 PDK1 PFN1 PIK3R3 PIKFYVE PIN1 PITX2 PLA2G12A PLCB1 PLCG1 PPP1CA PPP2R1B PRKAA2 PRKAG1 PRKAR2A PRKCB PTEN PTPN11 RAC1 RAF1 RALB RIPK1 RIT1 RPS6KA1 RPS6KA3 RPTOR SFN SLA SLC2A1 SMAD2 SQSTM1 STAT2 TBK1 THEM4 TIAM1 TNFRSF1A TRAF2 TRIB3 TSC2 UBE2D3 UBE2N VAV3 YWHAB

Column: mr-31-27-s001.xlsx-Table_S2-HALLMARK_MTORC1_SIGNALING
Genes (200): ABCF2 ACACA ACLY ACSL3 ACTR2 ACTR3 ADD3 ADIPOR2 AK4 ALDOA ARPC5L ASNS ATP2A2 ATP5MC1 ATP6V1D AURKA BCAT1 BHLHE40 BTG2 BUB1 CACYBP CALR CANX CCNF CCNG1 CCT6A CD9 CDC25A CDKN1A CFP COPS5 CORO1A CTH CTSC CXCR4 CYB5B CYP51A1 DAPP1 DDIT3 DDIT4 DDX39A DHCR24 DHCR7 DHFR EBP EDEM1 EEF1E1 EGLN3 EIF2S2 ELOVL5 ELOVL6 ENO1 EPRS1 ERO1A ETF1 FADS1 FADS2 FDXR FGL2 FKBP2 G6PD GAPDH GBE1 GCLC GGA2 GLA GLRX GMPS GOT1 GPI GSK3B GSR GTF2H1 HK2 HMBS HMGCR HMGCS1 HPRT1 HSP90B1 HSPA4 HSPA5 HSPA9 HSPD1 HSPE1 IDH1 IDI1 IFI30 IFRD1 IGFBP5 IMMT INSIG1 ITGB2 LDHA LDLR LGMN LTA4H M6PR MAP2K3 MCM2 MCM4 ME1 MLLT11 MTHFD2 MTHFD2L NAMPT NFIL3 NFKBIB NFYC NHERF1 NIBAN1 NMT1 NUFIP1 NUP205 NUPR1 P4HA1 PDAP1 PDK1 PFKL PGK1 PGM1 PHGDH PIK3R3 PITPNB PLK1 PLOD2 PNO1 PNP POLR3G PPA1 PPIA PPP1R15A PRDX1 PSAT1 PSMA3 PSMA4 PSMB5 PSMC2 PSMC4 PSMC6 PSMD12 PSMD13 PSMD14 PSME3 PSMG1 PSPH QDPR RAB1A RDH11 RIT1 RPA1 RPN1 RRM2 RRP9 SC5D SCD SDF2L1 SEC11A SERP1 SERPINH1 SHMT2 SKAP2 SLA SLC1A4 SLC1A5 SLC2A1 SLC2A3 SLC37A4 SLC6A6 SLC7A11 SLC7A5 SORD SQLE SQSTM1 SRD5A1 SSR1 STARD4 STC1 STIP1 SYTL2 TBK1 TCEA1 TES TFRC TM7SF2 TMEM97 TOMM40 TPI1 TRIB3 TUBA4A TUBG1 TXNRD1 UBE2D3 UCHL5 UFM1 UNG USO1 VLDLR WARS1 XBP1 YKT6

Column: mr-31-27-s001.xlsx-Table_S2-HALLMARK_E2F_TARGETS
Genes (200): AK2 ANP32E ASF1A ASF1B ATAD2 AURKA AURKB BARD1 BIRC5 BRCA1 BRCA2 BRMS1L BUB1B CBX5 CCNB2 CCNE1 CCP110 CDC20 CDC25A CDC25B CDCA3 CDCA8 CDK1 CDK4 CDKN1A CDKN1B CDKN2A CDKN2C CDKN3 CENPE CENPM CHEK1 CHEK2 CIT CKS1B CKS2 CNOT9 CSE1L CTCF CTPS1 DCK DCLRE1B DCTPP1 DDX39A DEK DEPDC1 DIAPH3 DLGAP5 DNMT1 DONSON DSCC1 DUT E2F8 EED EIF2S1 ESPL1 EXOSC8 EZH2 FASTKD4 GINS1 GINS3 GINS4 GSPT1 H2AX H2AZ1 HELLS HMGA1 HMGB2 HMGB3 HMMR HNRNPD HUS1 ILF3 ING3 IPO7 JPT1 KIF18B KIF22 KIF2C KIF4A KPNA2 LBR LIG1 LMNB1 LUC7L3 LYAR MAD2L1 MCM2 MCM3 MCM4 MCM5 MCM6 MCM7 MELK MKI67 MLH1 MMS22L MRE11 MSH2 MTHFD2 MXD3 MYBL2 MYC NAA38 NAP1L1 NASP NBN NCAPD2 NME1 NOLC1 NOP56 NUDT21 NUP107 NUP153 NUP205 ORC2 ORC6 PA2G4 PAICS PAN2 PCNA PDS5B PHF5A PLK1 PLK4 PMS2 PNN POLA2 POLD1 POLD2 POLD3 POLE POLE4 POP7 PPM1D PPP1R8 PRDX4 PRIM2 PRKDC PRPS1 PSIP1 PSMC3IP PTTG1 RACGAP1 RAD1 RAD21 RAD50 RAD51AP1 RAD51C RAN RANBP1 RBBP7 RFC1 RFC2 RFC3 RNASEH2A RPA1 RPA2 RPA3 RRM2 SHMT1 SLBP SMC1A SMC3 SMC4 SMC6 SNRPB SPAG5 SPC24 SPC25 SRSF1 SRSF2 SSRP1 STAG1 STMN1 SUV39H1 SYNCRIP TACC3 TCF19 TFRC TIMELESS TIPIN TK1 TMPO TOP2A TP53 TRA2B TRIP13 TUBB TUBG1 UBE2S UBE2T UBR7 UNG USP1 WDR90 WEE1 XPO1 XRCC6 ZW10
